Source: Rummagene, which extracts columns of genes from supplementary tables. Genes are given as human symbols even where the study used another organism, and not in the table's order.

Genes (5): ANTXR2, BCL2, CXCL5, DKK1, PTEN
Column: 11926_2021_Article_1027.nxml--Target
Caption: MicroRNAs in AS (Table **1**)  MicroRNAs investigated in ASBcl-2c-kitTLR-4,DKK1TNF-1α-PTENCXCL5ANTXR2

Paper: PMC8254706
